Source: Rummagene, which extracts columns of genes from supplementary tables. Genes are given as human symbols even where the study used another organism, and not in the table's order.

Genes (315): ABHD1, ACSM5, ADGRF3, AGBL5, ALDH7A1, ALK, ANKRD42, ANXA11, AP5B1, ARHGAP12, ARL2, ASRGL1, ASXL2, ATG2A, ATL3, ATP6V1C1, ATP6V1E2, ATRAID, AZIN1, B3GAT3, B4GAT1, BAD, BATF2, BEST1, BIRC6, BRMS1, BSCL2, C11orf68, C1QA, C1QB, C1QC, C5orf22, CACYBP, CAPN1, CATSPER1, CATSPERH, CATSPERZ, CCDC121, CCDC85B, CCDC88B, CCDC90B, CCSER2, CCT4, CD248, CDC42, CDC42BPG, CDC42EP2, CDCA5, CDH6, CDHR1, CEBPZ, CEBPZOS, CENPA, CEP135, CGREF1, CHRM1, CIB4, CIMIP2C, CLIP4, CNIH2, CNR2, COG7, COMMD1, CPSF7, CRIM1, CSKMT, CST6, CTSW, CTXN3, CYB561A3, DAGLA, DCAF13, DCTN5, DDB1, DNAJC4, DNMT3A, DPF2, DPY30, DPYSL5, DRAP1, DRC1, DROSHA, DTNB, DYDC1, DYDC2, EARS2, ECE1, EEF1G, EFEMP2, EFHB, EHBP1L1, EHD1, EIF2AK2, EMILIN1, EML3, EPAS1, EPC1, EPHA4, EPHA5, EPHA8, EPHB2, ESRRA, EXOC1, FABP5, FADS1, FADS2, FADS3, FAM161A, FEN1, FERMT3, FEZ2, FIBP, FKBP2, FLRT1, FNDC4, FOSL1, FRMD8, FUCA1, FZD6, GAL3ST3, GALE, GALNT14, GANAB, GAREM2, GCKR, GGA2, GHITM, GPATCH11, GPHA2, GPN1, GPR137, GPR15LG, GPR52, HADHA, HADHB, HEATR5B, HMGCL, HTR1D, IFT172, IGFBP7, INCENP, INTS5, KAT5, KCNK4, KDM1A, KHK, KIAA0040, KIF3C, KIF5B, KLC2, KLF10, KRTCAP3, LACTBL1, LBH, LCLAT1, LGALS12, LMNB1, LRIT1, LRIT2, LRRC10B, LTBP1, LTBP3, LUZP1, MACROD1, MAP4K2, MAPRE3, MARCHF3, MARK2, MAT1A, MEMO1, MEN1, MOGAT1, MRPL49, MRPS14, MTA2, MUS81, MYRF, NAA40, NAALADL1, NDUFAB1, NDUFAF7, NRBP1, NRXN2, NUDT22, NXF1, ODF1, OTUB1, OTX1, OVOL1, PACS1, PALB2, PAPPA2, PCARE, PCF11, PDCL2, PDZD2, PGA5, PHAX, PLAAT3, PLAAT5, PLAC9, PLCB3, POLA2, POLR2B, POLR2G, PPM1B, PPM1G, PPP1CB, PPP1R14B, PPP2R5B, PRCP, PRDX5, PREB, PREPL, PRKCE, PRKD3, PRR30, PRXL2A, PYGM, RAB10, RAB30, RAB3IL1, RASGRP2, RASGRP3, RELA, RGR, RHOQ, RIN1, RNASEH2C, ROM1, RPS6KA4, RRM2B, SAC3D1, SART1, SATB1, SAXO4, SCGB1D1, SCYL1, SELENOI, SF1, SF3B2, SFTPA1, SFTPD, SGPP2, SH2D4B, SIX2, SLC22A11, SLC22A12, SLC22A6, SLC22A8, SLC25A32, SLC25A45, SLC29A2, SLC35F6, SLC4A1AP, SLC5A6, SNX15, SNX17, SNX32, SPAST, SPATA31H1, SPINDOC, SPMIP10, SRBD1, SRD5A2, STIP1, STRN, STX5, SUPT7L, SVIL, SYT7, SYVN1, TAF6L, TCF23, TECRL, TEX46, TIGD3, TKFC, TM7SF2, TMEM138, TMEM151A, TMEM214, TMEM216, TMEM223, TMEM247, TMEM254, TMEM258, TNN, TNR, TOGARAM2, TRMT112, TRPT1, TSGA10IP, TSLIG3A, TSPAN14, TTC9C, UBFD1, UBXN1, UQCC3, VEGFB, VIT, VPS51, VWCE, WDR74, XDH, XPO1, YIF1A, YPEL5, YWHAE, ZBTB3, ZFPL1, ZFTA, ZNF438, ZNF512, ZNHIT2
Column: 41598_2018_20473_MOESM2_ESM.xlsx-Table_S5-Unnamed_10
Caption: Supplementary Table S5

Genes (391): ABHD1, ACSM5, ADGRF3, ADGRL3, AGBL5, AHNAK, ALDH7A1, ALK, ANKRD42, ANXA11, AP5B1, ARHGAP12, ARL2, ASRGL1, ASXL2, ATG2A, ATL3, ATP6V1C1, ATP6V1E2, ATRAID, AZIN1, B3GAT3, B3GNT2, B4GAT1, BAALC, BABAM2, BAD, BANF1, BATF2, BEST1, BIRC6, BRMS1, BSCL2, C11orf68, C11orf98, C1QA, C1QB, C1QC, C5orf22, C5orf63, CACYBP, CAMKMT, CAPN1, CAPN14, CATSPER1, CATSPERH, CATSPERZ, CCDC121, CCDC85B, CCDC88B, CCDC90B, CCSER2, CCT4, CD248, CDC42, CDC42BPG, CDC42EP2, CDC42EP3, CDCA5, CDH6, CDHR1, CEBPZ, CEBPZOS, CENPA, CENPC, CEP135, CFL1, CGREF1, CHRM1, CIB4, CIMIP2C, CLIP4, CLOCK, CNIH2, CNR2, COG7, COMMD1, COP1, CPSF7, CRIM1, CSKMT, CST6, CTHRC1, CTSW, CTXN3, CUBN, CYB561A3, CYP1B1, DAGLA, DCAF13, DCTN5, DDB1, DLG2, DNAJC4, DNMT3A, DPF2, DPY30, DPYSL5, DRAP1, DRC1, DROSHA, DTNB, DYDC1, DYDC2, EARS2, ECE1, EEF1G, EFEMP2, EFHB, EHBP1, EHD1, EHD3, EIF1AD, EIF2B4, EMILIN1, EML3, EPAS1, EPC1, EPHA4, EPHA5, EPHA8, EPHB2, ERV3-1, ESRRA, EXOC1, FABP5, FADS1, FADS2, FADS3, FAM161A, FARSB, FAU, FEN1, FERMT3, FEZ2, FIBP, FKBP2, FLRT1, FNDC4, FOSL1, FOSL2, FRMD8, FUCA1, FZD6, GAL3ST3, GALE, GALNT14, GANAB, GAREM2, GCKR, GGA2, GHITM, GPATCH11, GPHA2, GPN1, GPR137, GPR15LG, GPR52, GRAMD2B, GRID1, HADHA, HADHB, HEATR5B, HMGCL, HNRNPUL2, HSPG2, HTR1D, IFT172, IGFBP7, INCENP, INTS5, KAT5, KCNH8, KCNK4, KCNK7, KDM1A, KHK, KIAA0040, KIF3C, KIF5B, KLC2, KLF10, KRTCAP3, LACTBL1, LBH, LCLAT1, LGALS12, LMNB1, LRIT1, LRIT2, LRRC10B, LTBP1, LTBP3, LUZP1, MACROD1, MAP4K2, MAPRE3, MARCHF3, MARK2, MAT1A, MDH1, MEGF10, MEMO1, MEN1, MOGAT1, MRPL49, MRPS14, MTA2, MUS81, MYRF, NAA40, NAALADL1, NDUFAB1, NDUFAF7, NLRC4, NOA1, NRBP1, NRG3, NRXN2, NUDT22, NUP54, NXF1, NXPE2, ODF1, OTUB1, OTX1, OVOL1, PACS1, PALB2, PAPPA2, PAX3, PCARE, PCF11, PCNX3, PDCL2, PDZD2, PGA4, PHAX, PIGF, PLAAT3, PLAAT5, PLAC9, PLB1, PLCB3, POLA2, POLR2B, POLR2G, PPIC, PPIF, PPM1B, PPM1G, PPP1CB, PPP1R14B, PPP2R5B, PRCP, PRDX5, PREB, PREPL, PRKCE, PRKD3, PRR30, PRRC1, PRXL2A, PTCHD3, PYGM, QPCT, RAB10, RAB30, RAB3IL1, RABGAP1L, RASGRP2, RASGRP3, RBKS, RCOR2, RELA, REST, RGR, RHOQ, RIMS2, RIN1, RMDN2, RNASEH2C, ROM1, RPL13A, RPL22, RPS6KA4, RRM2B, RTN3, SAC3D1, SART1, SATB1, SAXO4, SCGB1A1, SCGB1D2, SCGB2A1, SCYL1, SDHAF2, SELENOI, SF1, SF3B2, SFTPA1, SFTPD, SGPP2, SH2D4B, SIPA1, SIX2, SLC22A10, SLC22A11, SLC22A12, SLC22A6, SLC22A8, SLC25A32, SLC25A45, SLC29A2, SLC30A6, SLC35F6, SLC3A1, SLC3A2, SLC4A1AP, SLC5A6, SNX15, SNX17, SNX32, SPAST, SPATA31H1, SPDYA, SPINDOC, SPMIP10, SRBD1, SRD5A2, STIP1, STRN, STX5, SUPT7L, SVIL, SYT7, SYVN1, TAF6L, TCF23, TECRL, TEX46, TIGD3, TKFC, TM7SF2, TMEM138, TMEM151A, TMEM165, TMEM214, TMEM216, TMEM223, TMEM254, TMEM258, TMSB4X, TNN, TNR, TOGARAM2, TRMT112, TRMT61B, TRPT1, TSGA10IP, TSLIG3A, TSPAN14, TTC27, TTC9C, TUT1, UBFD1, UBR5, UBXN1, UQCC3, USP34, VEGFB, VIT, VPS51, VWCE, WDR43, WDR74, XDH, XPO1, YIF1A, YPEL5, YWHAE, ZBTB3, ZBTB40, ZEB1, ZFPL1, ZFTA, ZMIZ1, ZNF438, ZNF512, ZNHIT2, ZNRD2
Column: 41598_2018_20473_MOESM2_ESM.xlsx-Table_S5-Unnamed_13
Caption: Supplementary Table S5

Genes (392): ABHD1, ACSM5, ADGRF3, ADGRL3, AGBL5, AHNAK, ALDH7A1, ALK, ANKRD42, ANXA11, AP5B1, ARHGAP12, ARL2, ASRGL1, ASXL2, ATG2A, ATL3, ATP6V1C1, ATP6V1E2, ATRAID, AZIN1, B3GAT3, B3GNT2, B4GAT1, BAALC, BABAM2, BAD, BANF1, BATF2, BEST1, BIRC6, BRMS1, BSCL2, C11orf68, C11orf98, C1QA, C1QB, C1QC, C5orf22, C5orf63, CACYBP, CAMKMT, CAPN1, CAPN14, CATSPER1, CATSPERH, CATSPERZ, CCDC121, CCDC85B, CCDC88B, CCDC90B, CCSER2, CCT4, CD248, CDC42, CDC42BPG, CDC42EP2, CDC42EP3, CDCA5, CDH6, CDHR1, CEBPZ, CEBPZOS, CENPA, CENPC, CEP135, CFL1, CGREF1, CHRM1, CIB4, CIMIP2C, CLIP4, CLOCK, CNIH2, CNR2, COG7, COMMD1, COP1, CPSF7, CRIM1, CSKMT, CST6, CTHRC1, CTSW, CTXN3, CUBN, CYB561A3, CYP1B1, DAGLA, DCAF13, DCTN5, DDB1, DLG2, DNAJC4, DNMT3A, DPF2, DPY30, DPYSL5, DRAP1, DRC1, DROSHA, DTNB, DYDC1, DYDC2, EARS2, ECE1, EEF1G, EFEMP2, EFHB, EHBP1, EHD1, EHD3, EIF1AD, EIF2B4, EMILIN1, EML3, EPAS1, EPC1, EPHA4, EPHA5, EPHA8, EPHB2, ERV3-1, ESRRA, EXOC1, FABP5, FADS1, FADS2, FADS3, FAM161A, FARSB, FAU, FEN1, FERMT3, FEZ2, FIBP, FKBP2, FLRT1, FNDC4, FOSL1, FOSL2, FRMD8, FUCA1, FZD6, GAL3ST3, GALE, GALNT14, GANAB, GAREM2, GCKR, GGA2, GHITM, GPATCH11, GPHA2, GPN1, GPR137, GPR15LG, GPR52, GRAMD2B, GRID1, HADHA, HADHB, HEATR5B, HMGCL, HNRNPUL2, HSPG2, HTR1D, IFT172, IGFBP7, INCENP, INTS5, KAT5, KCNH8, KCNK4, KCNK7, KDM1A, KHK, KIAA0040, KIF3C, KIF5B, KLC2, KLF10, KRTCAP3, LACTBL1, LBH, LCLAT1, LGALS12, LMNB1, LRIT1, LRIT2, LRRC10B, LTBP1, LTBP3, LUZP1, MACROD1, MAP4K2, MAPRE3, MARCHF3, MARK2, MAT1A, MDH1, MEGF10, MEMO1, MEN1, MOGAT1, MRPL49, MRPS14, MTA2, MUS81, MYRF, NAA40, NAALADL1, NDUFAB1, NDUFAF7, NLRC4, NOA1, NRBP1, NRG3, NRXN2, NUDT22, NUP54, NXF1, NXPE2, ODF1, OTUB1, OTX1, OVOL1, PACS1, PALB2, PAPPA2, PAX3, PCARE, PCF11, PCNX3, PDCL2, PDZD2, PGA4, PHAX, PIGF, PLAAT3, PLAAT5, PLAC9, PLB1, PLCB3, POLA2, POLR2B, POLR2G, PPIC, PPIF, PPM1B, PPM1G, PPP1CB, PPP1R14B, PPP2R5B, PRCP, PRDX5, PREB, PREPL, PRKCE, PRKD3, PRR30, PRRC1, PRXL2A, PTCHD3, PYGM, QPCT, RAB10, RAB30, RAB3IL1, RABGAP1L, RASGRP2, RASGRP3, RBKS, RCOR2, RELA, REST, RGR, RHOQ, RIMS2, RIN1, RMDN2, RNASEH2C, ROM1, RPL13A, RPL22, RPS6KA4, RRM2B, RTN3, SAC3D1, SART1, SATB1, SAXO4, SCGB1A1, SCGB1D2, SCGB2A1, SCYL1, SDHAF2, SELENOI, SF1, SF3B2, SFTPA1, SFTPD, SGPP2, SH2D4B, SIPA1, SIX2, SLC22A10, SLC22A11, SLC22A12, SLC22A6, SLC22A8, SLC25A32, SLC25A45, SLC29A2, SLC30A6, SLC35F6, SLC3A1, SLC3A2, SLC4A1AP, SLC5A6, SNX15, SNX17, SNX32, SPAST, SPATA31H1, SPDYA, SPINDOC, SPMIP10, SRBD1, SRD5A2, STIP1, STRN, STX5, SUPT7L, SVIL, SYT7, SYVN1, TAF6L, TCF23, TECRL, TEX46, TIGD3, TKFC, TM7SF2, TMEM138, TMEM151A, TMEM165, TMEM214, TMEM216, TMEM223, TMEM247, TMEM254, TMEM258, TMSB4X, TNN, TNR, TOGARAM2, TRMT112, TRMT61B, TRPT1, TSGA10IP, TSLIG3A, TSPAN14, TTC27, TTC9C, TUT1, UBFD1, UBR5, UBXN1, UQCC3, USP34, VEGFB, VIT, VPS51, VWCE, WDR43, WDR74, XDH, XPO1, YIF1A, YPEL5, YWHAE, ZBTB3, ZBTB40, ZEB1, ZFPL1, ZFTA, ZMIZ1, ZNF438, ZNF512, ZNHIT2, ZNRD2
Column: 41598_2018_20473_MOESM2_ESM.xlsx-Table_S5-Unnamed_14
Caption: Supplementary Table S5

Paper: PMC5794915
